Paper: PMC5028883 (part 1 of 2)
Source: Rummagene, which extracts columns of genes from supplementary tables. Genes are given as human symbols even where the study used another organism, and not in the table's order.

Column: srep33666-s16.xls-S15-Unnamed_1
Caption: Supplementary Table S15
Genes (130): ABCA13, ABCA8, ACKR3, ADAM12, ADAMTS2, ADGRG2, ADRA2A, AKAP9, ALDH1A1, ANGPTL2, AQP3, ASPN, ATAD3B, ATP2A2, B3GALT2, BEND4, BTN3A1, C11orf87, C17orf67, C1QTNF2, C1orf116, C3orf70, CADPS2, CAMK4, CBLN2, CBX5, CCDC171, CCDC88A, CCN4, CDC14B, CDC25C, CDK6, CHL1, CNTNAP2, COL14A1, COL15A1, COL5A1, COL8A2, CRISPLD1, CXCL6, CYTL1, DCN, DDX17, DERL3, DNAI3, DPT, EEPD1, EGFL6, EGFR, EIF4E3, ELL3, ELN, ELOVL2, FBN2, FGL2, FNDC1, FRRS1L, FRZB, GABRA2, GALNT16, GGA2, GPC3, GUCY1A1, HSD11B1, ISM1, ITGA4, JAM3, LAMA2, LAMP5, LBH, LRRC27, LTBP4, MASP1, MATN3, MFAP4, MFAP5, NEK2, NEURL1B, ODF2L, OGN, OLFML2B, OMD, OR5P2, P2RX7, PAX9, PDE1A, PDGFRL, PDK3, PDPN, PLPP3, PP2D1, PTGIS, PTHLH, PTPRD, RAB3GAP2, RALGAPA1, RASSF9, RHOB, RIMKLB, RNF180, ROR1, SCARF1, SCEL, SFRP4, SGCD, SH3GLB2, SLC30A4, SLC39A8, SLC44A1, SLC8A1, SLITRK4, SMCO4, SOBP, SOD3, SOST, SPON1, SSX2IP, TFDP2, THEMIS, TM4SF20, TMEM108, TMEM176B, TNFRSF19, TNFSF15, TNNI3K, TRO, VCAM1, WDR27, WNT2B, ZNF844

Column: srep33666-s5.xls-S4-Unnamed_1
Caption: Supplementary Table S4
Genes (191): ACAN, ADCY4, ADIRF, ALPK2, AMOT, ANGPT1, ANKRD29, APBB1IP, AQP1, ARRDC2, AVPI1, BARX1, C11orf87, C1QTNF2, C1S, C2, CA5B, CABCOCO1, CACNA1C, CAPS, CATSPERT, CCL7, CHN1, CHRNA1, CIMAP1B, CLDN23, CMPK2, CNKSR3, COL12A1, COL8A1, CPXM2, CRIP1, CSGALNACT1, CST2, CXCL16, DIPK1A, DLX1, DLX2, DLX5, DNAJC6, DOK6, DPT, DSEL, DUSP4, ENTPD3, EPGN, EPSTI1, EYA2, EYA4, FAM171B, FAT1, FBN2, FGF7, FLT3LG, FNDC1, FOXF1, FOXF2, FOXQ1, FST, GABRA2, GALNT14, GALNT15, GALNT5, GAS1, GBP1, GBP5, GPCPD1, GREM1, GREM2, HERC5, HLA-F, IFI44L, IFI6, IFIH1, IFIT1, IFIT2, IFIT3, IFITM1, IL7, ISG15, ISM1, ITGA8, JAM2, JCAD, JPH2, KCNIP3, KCNJ2, KCNMA1, KCNS3, KIAA1217, KIRREL3, KIT, KRTAP1-5, KYNU, LHX8, LPAR1, LRATD1, LRRC15, LRRN3, MASP1, MCTP2, MFSD6, MKX, MSX1, MX1, MX2, MXRA5, NECTIN3, NETO1, NINJ1, NLRP10, NR4A3, NTF3, OAS1, OAS2, OAS3, OASL, OMD, PAX9, PCDH18, PDE4B, PDE4DIP, PDE7B, PENK, PIP, PLCB4, PLPP3, PLXNC1, PPARGC1A, PRDM8, PRKAR2B, PRKG1, PRRX1, PRRX2, PRSS12, PSG5, PTGFR, PTN, RASD1, RASSF2, REV3L, RGCC, RIGI, RIPOR3, RND3, RNF150, RORA, RORB, RSAD2, RSPO4, RTP4, RUNX2, RUNX3, S100A4, SAMD5, SAMD9L, SATB2, SERPINI1, SGCD, SIX1, SIX2, SLC16A6, SLC2A12, SLC39A6, SOCS2, SPATA18, STEAP1B, STEAP4, STK17B, SYBU, SYNPO2, SYTL2, TCEA3, TEC, TIAM2, TMEM140, TMEM178A, TMEM47, TNFRSF11B, TNFRSF19, TOX, TRABD2A, TRMT9B, TRPA1, TYMP, USP18, VIT, WFDC1, WNT5A, XAF1, ZNF521

Column: srep33666-s5.xls-S4-Unnamed_6
Caption: Supplementary Table S4
Genes (105): ABCA9, ABLIM1, ADAMTS12, ADAP1, ADGRG6, AIF1L, ANKRD1, ARHGDIB, BHLHE41, CACNG7, CADM3, CALCRL, CARD11, CARMIL2, CCDC80, CCND2, CD200, CD34, CDA, CDH2, CDH5, CLDN11, CLEC14A, CLMB, CPA4, CTSC, DAPK1, DES, DNAJC12, DSG2, DYSF, EBI3, ECSCR, EDN1, EFEMP1, EGFLAM, EPHA7, F11R, FLI1, FRMD4A, G0S2, GAL, GATA6, GDF6, HAND2, HHIP, HIC1, HOXB2, HOXB4, HOXB7, HOXC8, HOXC9, HOXD8, IL13RA2, IL32, IL33, IRX2, KDR, KRT18, KRT7, KRT8, LIPG, LRATD2, LRP4, MALL, MEIS1, MEST, MGP, MYRF, NAV1, NPTX2, PCSK6, PCSK9, PDGFB, PDLIM3, PKDCC, PKIB, PKNOX2, PKP2, PLEK2, PLPP4, PODXL, PRAG1, PRR15, PRSS3, QPRT, RAC2, RARRES1, RCAN2, SERPINB2, SERPINE1, SH3TC1, SOX13, SSTR1, SULT1A1, SULT1E1, TBX20, TEK, TINAGL1, TM4SF1, TNFSF4, TNIK, TNS1, TSPAN13, WNK4

Column: srep33666-s8.xls-S7-Unnamed_1
Caption: Supplementary Table S7
Genes (550): A2M, AAK1, ABCB1, ABCD4, ABCG2, ABLIM1, ABTB1, ACAA2, ACE2, ACOT11, ACP5, ACTR6, ACYP1, ADAMTSL2, ADGRL2, ADHFE1, ADIRF, ADO, ADRA1D, AFDN, AFF4, AFG2A, AGA, AGMAT, AGR2, AHR, AICDA, ALX1, AMBP, AMH, AMOT, ANGPTL2, ANKRD18A, ANKRD29, ANKS1B, ANXA10, ANXA5, AOC3, APOA1, AREG, ARHGAP15, ARHGAP20, ARHGAP22, ARHGAP24, ARHGEF26, ARID5B, ARRB2, ART4, ATAD2, ATP11A, ATP12A, B4GALNT4, BACH2, BARD1, BARX1, BEX1, BEX2, BLM, BMP5, BMP8A, BSPRY, BUB1, C18orf54, C3orf52, CABLES2, CACNA2D1, CADPS, CADPS2, CCDC15, CCDC77, CCDC90B, CCL15, CD22, CD28, CD40, CDC23, CDH1, CDH4, CDKN2A, CENPQ, CEP83, CERS5, CETN3, CFH, CGRRF1, CHRM5, CHST15, CHST9, CILK1, CILP2, CKMT1B, CLDN4, CLGN, CMTM4, CNKSR3, COL14A1, COL9A2, COL9A3, CPB2, CPM, CPNE8, CRACR2A, CRLF1, CRTAP, CRTC3, CSF2RB, CSGALNACT1, CSRP3, CSTF2T, CTBP2, CTSE, CTSL, CYP19A1, CYP1B1, CYP4F8, CYSLTR1, DCC, DCLRE1B, DDX19A, DEFA1, DENND2A, DEPDC5, DGUOK, DHCR24, DHFR2, DHRS2, DIO2, DLX5, DNAH7, DNAJC14, DNAJC6, DNMT1, DOCK2, DONSON, DPF3, DPP6, DPY19L2, DTL, DZIP3, ECHDC3, ECM2, EDNRB, EGR3, EIF1AD, EIF4EBP2, ELP3, ENDOD1, ENPEP, ENPP4, EPB41L3, EPHA1, EPHB1, EPHB4, EPSTI1, ERCC6L, ERG, ERO1B, ERP27, ERP29, ESRP1, ETV1, F10, F2R, F2RL2, FAM151A, FAM167A, FAM171B, FANCF, FANCI, FBLN1, FBXO2, FCER1G, FCN2, FCRLA, FERRY3, FGF18, FGFR4, FIZ1, FLT1, FMN1, FNDC3B, FOXA3, FOXN3, FRZB, FSIP1, FZD4, GABRB2, GALNT3, GALNT6, GCLM, GCM1, GFI1, GJB5, GK, GLUL, GNG4, GNPDA2, GP9, GPA33, GPAT3, GPC3, GPC4, GPM6B, GPR143, GPX2, GPX3, GRAMD2A, GREM2, GRIA3, GRID2, GRIP1, GRIP2, GSTM5, GTF3C3, GTF3C4, GYG2, H2AZ2, HCAR2, HEXB, HEYL, HGF, HLA-DQB1, HLA-DRB1, HLA-DRB4, HLF, HMGN1, HNRNPH1, HPD, HS2ST1, ICAM4, IGF2, IGFBP1, IGL, IGSF3, IL13RA1, IL2RG, ING1, INSL6, ISM1, ITGA10, ITGA2, ITGA2B, ITGA8, ITGB8, ITM2A, ITPRID2, JTB, KCNH2, KCNMA1, KCNQ3, KDELR2, KHDRBS3, KIAA0232, KIF1B, KLHL13, KLHL32, KLHL41, KPTN, KRABD5, KTN1, KYNU, LAMC1, LDB2, LGALS4, LGALSL, LIG4, LILRB1, LIMK1, LIN28B, LIPC, LMOD3, LOC389831, LRBA, LRMDA, LRP3, LRRC27, LRRC28, LRRC3B, LRRC51, LRRC8B, LRRK2, LTBP1, LYNX1, MACROD1, MAP1A, MAP1B, MAP6, MAP9, MARCHF9, MCCC2, MCM5, MDFIC, MEIOB, METAP1D, MGAT4A, MGP, MME, MMP23B, MMRN2, MN1, MORN4, MPI, MST1R, MTERF1, MTF1, MTHFD1, MUC15, MYL11, MYRF, MYRIP, NES, NFASC, NFIB, NIPAL1, NPC1, NPTX1, NR0B1, NR3C2, NR5A2, NRBP1, NRXN1, NSL1, NSMCE4A, NSUN2, NT5E, NTNG1, NTRK2, NTS, NUP210L, NUP35, ODC1, OMD, OPN3, OSTM1, PABPC4, PACRG, PAK3, PAQR9, PAX3, PAX9, PCBP3, PCDH18, PDE2A, PDE3B, PDGFRA, PENK, PEPD, PFDN6, PGAM5, PGF, PHF14, PID1, PIGO, PIK3CG, PITPNC1, PKLR, PLAU, PLCH1, PLCL2, PLEKHG6, PNCK, POLR2B, POP1, POU5F1, POU6F1, PPFIA4, PPIP5K1, PPM1M, PPOX, PPP1R2C, PPP2R2C, PPP2R2D, PRAP1, PRKCB, PRKCE, PRKG2, PRR11, PRRT2, PRRT3, PRSS12, PSMA8, PSMB9, PTBP3, PTPN21, RAB3C, RABGAP1L, RALGAPB, RARRES1, RARRES2, RASGRF2, RASGRP3, RAVER2, RBFOX1, RBM20, RBM26, RBP4, RDH16, RFESD, RGMA, RGS2, RGS4, RGS5, RGS7, RILPL2, RIMS2, RLBP1, RMDN1, RNASET2, RNF115, RNF32, RPL10, RPL29, RPL34, RPS6KA5, SCARA5, SCFD2, SCGB2A2, SCN2A, SCN9A, SCP2D1, SCPEP1, SELENOP, SEMA6A, SEMA6D, SERPING1, SERTAD4, SESN3, SETD3, SFPQ, SHOX2, SHPRH, SIRPA, SIX1, SIX3, SLAIN1, SLC10A1, SLC12A7, SLC16A6, SLC19A3, SLC25A21, SLC26A2, SLC30A8, SLC35F5, SLC38A1, SLC43A2, SLC46A3, SLC5A12, SLC6A15, SLC7A8, SLCO4A1, SOX8, SPAG16, SPAG5, SPOUT1, SPRR2G, SPTBN2, STAMBP, STAP2, STBD1, STIL, STK38L, STOM, SUSD2, SV2B, SYK, SYMPK, SYN1, SYNGR2, SYT4, SYT6, SYTL5, TBC1D8, TBL2, TBX3, TBXT, TCF12, TDRKH, TEKT4, TFAP2A, TFAP4, TFF1, TGDS, THBS4, THEM5, THPO, TINCR, TLE3, TMC5, TMCO2, TMEM116, TMEM245, TMPRSS15, TMPRSS2, TNFRSF11B, TNFSF10, TNRC6B, TOM1L1, TOX, TOX2, TPGS1, TPK1, TPM4, TRAPPC3L, TRDMT1, TREX1, TRHDE, TRIB1, TRIM34, TRIM50, TRNT1, TSPAN11, TTC39B, TTF2, TVP23B, TWF1, UFD1, ULK4, VCAM1, VEGFD, VIT, VMO1, VTI1A, WAC, WDCP, WDR36, WDR72, WLS, XIRP2, XPNPEP1, XRRA1, YME1L1, YY1, ZAP70, ZC3H12C, ZFP14, ZFR2, ZIC2, ZNF250, ZNF264, ZNF286A, ZNF292, ZNF471, ZNF516, ZNF544, ZNF616, ZNF624, ZNF683, ZNF689, ZNF93, ZSCAN4

Column: srep33666-s8.xls-S7-Unnamed_2
Caption: Supplementary Table S7
Genes (146): ABI3BP, ACSS3, ADGRL2, ADH1A, ADH1B, AHR, ALCAM, ANKEF1, ANKRD29, APOL1, AS3MT, ASPN, BARX1, CA5B, CABCOCO1, CACNA1C, CAP2, CDH6, CMKLR1, CNKSR3, COLEC12, CP, CPXM2, CRABP2, CSGALNACT1, CST1, CTSK, CYP1B1, CYP39A1, CYSLTR1, DGKB, DIPK1A, DLX1, DLX5, DNAJC6, DSEL, ECM2, EDIL3, EDNRB, EML5, EMP1, ENPP1, ENPP2, EPDR1, EPHX1, EPSTI1, ETFRF1, EYA1, F2R, F2RL2, FAM107B, FBN2, FLRT2, GCNT4, GLDN, GPC3, GREM1, GREM2, GULP1, HAPLN1, HCN1, HMOX1, IFI44L, ITGA8, ITGBL1, KCNJ2, KIAA0232, KITLG, KLHL13, KLHL41, KYNU, LEPR, LHX8, LOXL3, LTBP1, MAB21L1, MAB21L2, MAN1C1, MKX, MOCOS, MT1M, NETO1, NPR3, NQO1, NR4A3, NR5A2, OAS2, OLFML1, OMD, PAX9, PDGFD, PENK, PGF, PHOSPHO2, PLCB4, PLCL2, PLPP3, PRKAR2B, PRRX1, PRSS12, PSAT1, PTGFR, RAB30, RALGPS2, RELN, RNASET2, RNF144B, RXFP1, SAMHD1, SATB2, SCIN, SCN9A, SEMA3E, SERPINI1, SESN3, SFRP1, SGCD, SIX1, SLC16A4, SLC1A1, SLC2A12, SLC38A4, SLC38A6, SLC9A9, SNCA, SNED1, SNTB1, ST8SIA1, STAMBPL1, STK17B, TDRD1, TDRD6, TFAP2C, TMEM26, TMEM65, TMTC1, TOX, TRMT9B, TSPAN11, TTC39B, TUBA3E, VEGFD, VGLL3, VIT, WLS, XG

Column: srep33666-s8.xls-S7-Unnamed_3
Caption: Supplementary Table S7
Genes (309): AADAC, ABCA8, ABCB11, ACADL, ACP5, ADA2, ADAMTS1, ADRA2A, ADRB3, AGR2, AGT, AHR, AKR1B10, ALDH1A1, ALDH2, ALX1, AOC2, APBA2, APLP1, APOA4, APOE, APOL1, AQP3, ARSL, ASS1, AZGP1, B3GALT1, BARX1, BBOX1, BCAM, BCL2L14, BDKRB2, BDNF, BFSP1, BLNK, BMP2, C1QB, C1R, C1S, C2, C3, CACNA2D3, CBS, CCL5, CD248, CD72, CD74, CD79B, CDC25B, CDH13, CDH6, CDKN1C, CFD, CFI, CKMT2, CLDN17, CLIC2, CLU, CMKLR2, CNGA1, COL4A1, COL5A1, COXFA4L2, CP, CPVL, CREG1, CROT, CSTA, CTSH, CXCL12, CXCL14, CYLC2, CYP27A1, CYP7B1, CYTL1, DACH1, DCLK1, DDX25, DDX43, DHCR24, DHRS3, DIRAS3, DLX2, DLX5, DNASE1L1, DYNC1I1, EFEMP1, EFNB3, ENTPD1, ENTPD3, EPAS1, EPHA3, EPHX1, EYA1, EYA2, F13B, F2, F3, FADS1, FADS2, FAM107A, FBN2, FCGR2A, FETUB, FGF13, FLRT2, FLRT3, FMO1, FMO3, FOXF1, FOXF2, G0S2, GAA, GABRE, GADD45G, GAS2, GBP2, GML, GPC3, GPRC5B, GPX3, GRIA1, GRIN2A, GRK3, GUCY1B1, GYPC, H2BC15, H3C3, HAO1, HDC, HGD, HMGCS2, HNMT, HOXA10, HSD17B14, HSD17B2, HSPB8, ICAM1, IFI27, IFI44L, IFITM1, IFNA5, IGFBP6, IL15, IL32, IMPG2, JAG1, KCNC1, KCND3, KCNG1, KCNK1, KLK14, KLK15, KLKB1, KLRK1, KNG1, KRT19, LAIR2, LDB2, LGALS3BP, LITAF, LMAN1L, LMO1, LMO2, LRRC17, LSAMP, LSP1, LXN, MAB21L1, MAB21L2, MACROH2A2, MAF, MAGEA3, MAGEC1, MAGEL2, MAN1C1, MAP3K8, MCAM, MDK, MFGE8, MKNK2, MMP14, MN1, MPPED2, MSX1, MUSK, MX1, MX2, MYOM2, NAP1L2, NEUROD4, NF1, NFE2L3, NINJ1, NINJ2, NME5, NPR1, NQO1, NR1H3, NR2F1, NRCAM, NUPR1, PALM, PAX4, PAX9, PCDH7, PCDHGB6, PCOLCE2, PDE1A, PDGFA, PDLIM3, PENK, PF4V1, PGF, PIK3C2B, PIR, PITX1, PLA1A, PLAAT3, PLAAT4, PLCE1, PLCL1, PLK2, PPP5C, PRDM16, PTCH1, PTGDS, PTGFR, PTGIS, PTK2B, PTPRC, PTPRN2, PTPRO, PTPRZ1, PURG, QPRT, RAB33A, RAB3A, RARRES1, RARRES2, RASL12, RBMXL2, RELN, RENBP, RGS11, RHO, RNASET2, RNF185, RS1, S1PR1, SCARF1, SCG2, SCRG1, SELENOP, SEMA3B, SEMA3E, SEMA4D, SERPINA3, SERPINB9, SFRP4, SGK1, SH3GL2, SHC3, SHOX, SIX1, SIX2, SLC12A7, SLC15A1, SLC22A7, SLC24A3, SLC37A1, SLC39A2, SLC39A8, SLC5A1, SLC7A7, SLPI, SNCA, SNCAIP, SOCS1, SOD3, SOX4, SPON2, ST8SIA1, STAC, SYN1, SYNPO, TAS2R16, TBX2, TCN2, TG, TGFBI, THPO, TLR3, TLX3, TNFAIP2, TNFAIP6, TNFSF10, TP73, TRAIP, TRHDE, TRHR, TRIB3, TRPC4, TSPAN32, VIL1, WARS1, WIF1, ZFPM2, ZNF254

Column: srep33666-s13.xls-S12-Unnamed_2
Caption: Supplementary Table S12
Genes (846): AAGAB, ABCA12, ABCA13, ABCA8, ABCD3, ABCG2, ABHD18, ABTB3, ACKR3, ACKR4, ADAM10, ADAM12, ADAM21, ADAM32, ADAMTS2, ADAMTS6, ADGRG2, ADPRH, ADRA1B, ADRA2A, AFF2, AGAP6, AGBL2, AGO3, AGPAT3, AKAP10, AKAP13, AKAP19, AKAP9, ALDH1A1, ALDH3A1, ALG10, ALG12, ALS2, AMDHD1, AMPH, ANGPTL2, ANK3, ANKH, ANKHD1, ANKRD44, ANKRD6, ANLN, AP2A2, APLP2, APOBEC3B, APOL6, AQP3, ARFGEF2, ARHGAP26, ARHGAP9, ARHGEF39, ARHGEF7, ARID4B, ARIH1, ARMC8, ARMCX4, ASB9, ASF1B, ASPM, ASPN, ATAD2, ATAD3B, ATP2A2, AUNIP, AURKA, AURKB, AXDND1, B3GALNT1, B3GALT2, B3GNT5, BACE2, BCL2L11, BCL2L12, BEND4, BHMT2, BIRC5, BLM, BLTP1, BMAL2, BOK, BRCA1, BRCA2, BRD7, BRIP1, BTN3A1, BUB1, BUB1B, C11orf87, C17orf67, C18orf54, C1QTNF2, C1QTNF6, C1orf116, C1orf198, C1orf52, C1orf56, C3, C3AR1, C3orf70, C6orf132, CACNA1C, CACNA2D2, CADPS2, CALB1, CALCRL, CALHM5, CALML3, CAMK1D, CAMK4, CAND1, CBLN2, CBX3, CBX4, CBX5, CCDC125, CCDC138, CCDC15, CCDC171, CCDC8, CCDC88A, CCM2L, CCN4, CCNA2, CCNB1, CCNB2, CCNE2, CD58, CD9, CDC14B, CDC20, CDC25A, CDC25C, CDC6, CDCA2, CDCA3, CDCA5, CDCA8, CDK1, CDK10, CDK2, CDK6, CDK9, CDKN2B, CDKN2C, CDKN3, CDON, CDS2, CDT1, CEACAM1, CECR2, CELF2, CELSR3, CENPA, CENPE, CENPF, CENPH, CENPI, CENPK, CENPM, CENPU, CENPW, CEP128, CEP350, CEP44, CEP55, CEP63, CEP70, CEP72, CFB, CHAF1A, CHD1L, CHL1, CHPT1, CHRNA1, CIB4, CIMAP1C, CIP2A, CKAP2, CKAP2L, CLEC4M, CLMN, CLSPN, CNIH4, CNTLN, CNTNAP2, COL14A1, COL15A1, COL4A4, COL5A1, COL8A1, COL8A2, COMT, COPS7B, COX20, CPEB3, CPLANE1, CPT1A, CRIP1, CRIPT, CRISPLD1, CSRNP3, CST3, CTDSPL2, CTPS2, CTRL, CXCL1, CXCL3, CXCL6, CYBB, CYP27C1, CYSLTR1, CYTL1, DAPK2, DCAF1, DCAKD, DCHS1, DCN, DDIAS, DDX17, DDX60L, DENND2A, DEPDC1, DEPDC1B, DERL3, DHCR24, DHFR, DHRS2, DIRAS3, DLGAP5, DLL3, DLX5, DNA2, DNAI3, DNAI7, DNAJC18, DNAJC27, DNAL4, DNALI1, DNASE1L3, DNPEP, DOK3, DPAGT1, DPF3, DPT, DTL, DUOXA1, DYNC1LI2, DYRK1B, E2F1, E2F8, EDEM3, EEPD1, EGFL6, EGFR, EGLN1, EHD4, EIF4E, EIF4E3, ELL3, ELN, ELOVL2, EMC3, EML5, EMSY, ENPEP, ENTPD7, ENTR1, EPHA3, EPHB6, EPM2A, ERAP2, ERBB2, ERBB4, ERCC6L, ERFE, ERG, ERI1, ERI2, ERO1A, ERP44, ESCO2, ETV7, EXO1, EXOSC3, EZH2, FAABTP, FADS2, FAF1, FAM13C, FAM171A1, FAM193B, FAM221A, FAM76A, FANCC, FANCD2, FANCI, FAR2, FBN2, FBXL14, FBXL17, FBXL20, FBXO2, FBXO45, FBXO5, FDPS, FGL2, FIGNL1, FKBP7, FLT1, FMN2, FNDC1, FOXA1, FOXM1, FOXO1, FRRS1L, FRY, FRZB, FUT4, FXR1, FYRD1, GABRA2, GABRQ, GALNT12, GALNT16, GAS2L3, GBP2, GDPGP1, GEN1, GFOD1, GGA2, GINS2, GINS3, GINS4, GIT2, GLI3, GMDS, GPC3, GPC5, GPR27, GPSM2, GRHL1, GRK5, GSPT1, GSTA4, GTF2F1, GTSE1, GUCY1A1, GUCY1A2, GULP1, GYS2, H2AX, H2AZ2, HASPIN, HDIP1, HELLS, HHEX, HIPK1, HIPK3, HJURP, HMGB3, HMGCS1, HMMR, HNRNPLL, HOMER2, HOOK3, HOXB9, HRH4, HSD11B1, HTN1, HYCC1, IAH1, IDH2, IFFO2, IFNA10, IGF1, IGFBP5, IGSF10, IKZF1, IL10, IL15, INPP5F, IPO5, IPO9, IQCF1, IQGAP3, IQSEC1, IRAK1BP1, ISLR, ISM1, ITFG1, ITGA1, ITGA4, ITGA8, ITGA9, ITGB3, ITSN1, JAK2, JAM3, KBTBD6, KCNB1, KDM6A, KIF11, KIF14, KIF15, KIF18B, KIF20A, KIF20B, KIF2C, KIF4A, KIF6, KIFC1, KLF2, KLHL27, KLHL3, KLHL41, KLHL6, KNL1, KNOP1, KPNA2, KREMEN1, KRT2, KRT9, L3MBTL1, LAMA2, LAMP5, LARP1B, LARP4, LBH, LDB2, LIG3, LIN9, LMAN1, LMNB1, LMNB2, LNPK, LPXN, LRFN1, LRRC19, LRRC27, LRRC28, LRRC59, LRRC8B, LRRCC1, LTBP4, LUC7L2, LYPD6, MAD2L1, MAN1A1, MASP1, MATCAP2, MATN3, MATR3, MAZ, MBLAC2, MBOAT2, MBOAT7, MC4R, MCM10, MCM2, MCM4, MCM6, MCM8, MCTP2, MED28, MED31, MEF2A, MELK, MEOX2, METTL15, MFAP3, MFAP4, MFAP5, MICALL2, MIS18A, MIS18BP1, MKI67, MMD2, MMP10, MN1, MND1, MOCS1, MPZL1, MS4A6A, MSANTD1, MSX1, MTFR2, MUC1, MVD, MYCT1, MYRIP, N4BP2, NANOS1, NAPEPLD, NAV1, NBPF8, NCALD, NCAPG, NCAPG2, NCAPH, NDC80, NDE1, NECAB2, NEIL3, NEK2, NEMP1, NEURL1B, NHLRC3, NIPSNAP3B, NKIRAS2, NOX4, NPHP4, NR2C1, NRAS, NRF1, NRP2, NTNG2, NUB1, NUCB2, NUF2, NUSAP1, NXNL2, NXPE3, OBSL1, ODF2L, OGN, OIP5, OLFM1, OLFML1, OLFML2B, OLIG1, OMD, OPA1, OPN5, OR14J1, OR1J4, OR5P2, ORC1, P2RX7, PABIR1, PAQR4, PARP8, PAX9, PAXIP1, PBK, PCDH17, PCDHB14, PCDHB3, PCLAF, PDE10A, PDE1A, PDGFRL, PDK3, PDPN, PGM2L1, PHACTR1, PHF19, PHF20L1, PHKA2, PI4KB, PIH1D2, PIK3CB, PIMREG, PKNOX1, PLAT, PLD1, PLK3, PLK4, PLPP3, PLSCR1, PLXNA2, PML, PNMA2, PNMA8A, PNPLA5, POLQ, POLR1F, POU3F1, PP2D1, PRC1, PRDX3, PRF1, PRKAA2, PRKAG2, PRR11, PRR14L, PRRG4, PRSS3, PRSS35, PTGIS, PTGS1, PTHLH, PTK2B, PTK7, PTPN22, PTPN4, PTPRD, PTTG1, PURA, RAB3GAP2, RAB3IP, RACGAP1, RAD18, RAD51, RAD51AP1, RALGAPA1, RALGPS2, RAPGEF2, RASGEF1A, RASSF9, RBBP4, RBBP9, RBL1, RBM33, RCAN1, RCAN3, RDH11, RETREG1, RFC3, RHOB, RHOJ, RHOU, RIMKLB, RNF150, RNF151, RNF180, RNF213, ROR1, RPAIN, RPH3A, RPL15, RPL39L, RPS6KA5, RRM2, RSF1, RSRC1, RTKN2, RUNX1T1, RUNX2, SACK1D, SAMD15, SAP30L, SCAI, SCARA3, SCARF1, SCEL, SDC2, SEC14L1, SEC14L4, SEC16B, SEC24D, SEL1L3, SEPSECS, SERP2, SERTAD4, SESN3, SETD4, SFRP4, SGCD, SGO2, SH3BP2, SH3GLB2, SHCBP1, SIGLEC15, SKA1, SKA3, SKP2, SLAIN2, SLC16A1, SLC22A1, SLC22A23, SLC25A13, SLC25A17, SLC25A37, SLC25A45, SLC28A1, SLC2A1, SLC30A4, SLC35A1, SLC39A8, SLC41A2, SLC44A1, SLC4A8, SLC66A1, SLC8A1, SLCO4A1, SLITRK4, SLK, SLPI, SMARCC1, SMC4, SMCO4, SMDT1, SMIM43, SOBP, SOD3, SOST, SPAG5, SPATA6, SPC24, SPC25, SPOCK2, SPON1, SRGAP3, SRRM2, SSX2IP, STIL, STING1, STMN1, STOX2, STRBP, STX3, STX6, STX8, STXBP4, TACC3, TACR1, TAF6L, TBC1D2B, TBCEL, TBL1X, TCF19, TCIM, TCP11, TDRKH, TECPR2, TENT5C, TET1, TEX10, TEX9, TFDP1, TFDP2, TGFB2, THEMIS, TIFA, TIMELESS, TINAG, TK1, TM4SF20, TM7SF3, TMEFF2, TMEM106B, TMEM108, TMEM127, TMEM161B, TMEM168, TMEM176B, TMEM212, TMEM35A, TMEM44, TMF1, TMPO, TMT1A, TMTC3, TNFRSF19, TNFRSF21, TNFSF15, TNNI3K, TOB2, TOP2A, TOP3A, TOX, TPCN2, TPX2, TRDN, TRERF1, TRH, TRIAP1, TRIM13, TRIOBP, TRIP13, TRMT10A, TRO, TROAP, TSPAN3, TTC23, TTK, TTLL11, TUB, TUBD1, TXNDC12, TXNDC16, TXNIP, TYW3, UBE2C, UBE2H, UBE2L3, UBXN10, UCP2, UGT8, UHRF1, ULK4, USP43, USP46, VANGL1, VCAM1, VGLL3, VIRMA, VPS13B, VRK1, VTA1, VXN, WDR27, WDR3, WDR36, WDR76, WEE1, WNT2B, WRNIP1, XKR6, YME1L1, ZBTB10, ZBTB46, ZC3H6, ZCCHC4, ZFHX4, ZFP36L2, ZFYVE28, ZNF107, ZNF138, ZNF141, ZNF154, ZNF236, ZNF367, ZNF418, ZNF445, ZNF493, ZNF521, ZNF551, ZNF567, ZNF568, ZNF574, ZNF586, ZNF623, ZNF624, ZNF668, ZNF680, ZNF682, ZNF711, ZNF763, ZNF783, ZNF844, ZNRF2, ZSCAN30, ZWILCH, ZWINT
